Paper: PMC7820192
Source: Rummagene, which extracts columns of genes from supplementary tables. Genes are given as human symbols even where the study used another organism, and not in the table's order.

Column: fcell-08-630790.nxml--Gene
Caption: The module membership scores of the 11 candidate genes are listed in **Table 1**  The module membership scores of 11 screened biomarker genesIL10RACORO1AITGALLCP1RCSD1IL32GPR132TBC1D10CCD48AOAHLCK
Genes (11): RCSD1, LCP1, IL32, CORO1A, CD48, TBC1D10C, IL10RA, LCK, AOAH, ITGAL, GPR132
